Paper: PMC12790684
Source: Rummagene, which extracts columns of genes from supplementary tables. Genes are given as human symbols even where the study used another organism, and not in the table's order.

Column: v1.xml-Table_1-Gene
Genes (7): BMP7, BMP2, GDF2, BMP4, GREM1, ACTB, BMPER
